Paper: PMC3836234 (part 6 of 7)
Gene lists read by software from the paper's tables and supplementary files (Rummagene). Names were converted to human gene symbols, whatever the organism studied; row order is not kept.

Column: NIHMS53739-supplement-6.xlsx-Gene_sets-Unnamed_568
Caption: The list of the specific gene sets analysed and their sources are available in **Supplementary Table 4**
Genes (6): PTCD2, ESPL1, TMC5, SAMHD1, ASTN2, PKP2

Column: NIHMS53739-supplement-6.xlsx-Gene_sets-Unnamed_569
Caption: The list of the specific gene sets analysed and their sources are available in **Supplementary Table 4**
Genes (6): TUBG1, VIM, IL18, SEC22C, POFUT1, CCND1

Column: NIHMS53739-supplement-6.xlsx-Gene_sets-Unnamed_570
Caption: The list of the specific gene sets analysed and their sources are available in **Supplementary Table 4**
Genes (6): CAV1, PSG6, TFPI, GATA3, SPEN, RAD51D

Column: NIHMS53739-supplement-6.xlsx-Gene_sets-Unnamed_571
Caption: The list of the specific gene sets analysed and their sources are available in **Supplementary Table 4**
Genes (6): PPP2R2C, FUS, TGFB2, GJC1, PHTF1, CYP1B1

Column: NIHMS53739-supplement-6.xlsx-Gene_sets-Unnamed_572
Caption: The list of the specific gene sets analysed and their sources are available in **Supplementary Table 4**
Genes (6): RARRES1, DLK2, SLC35B4, NEGR1, KIF15, PCDHA12

Column: NIHMS53739-supplement-6.xlsx-Gene_sets-Unnamed_573
Caption: The list of the specific gene sets analysed and their sources are available in **Supplementary Table 4**
Genes (6): CBX5, SLC10A2, PKIA, SCEL, EEF1A1, PLA2G4A

Column: NIHMS53739-supplement-6.xlsx-Gene_sets-Unnamed_574
Caption: The list of the specific gene sets analysed and their sources are available in **Supplementary Table 4**
Genes (6): BUB1, FBXO32, AGPAT3, LRRC14, MYH9, GNAQ

Column: NIHMS53739-supplement-6.xlsx-Gene_sets-Unnamed_575
Caption: The list of the specific gene sets analysed and their sources are available in **Supplementary Table 4**
Genes (6): MAP9, CAVIN2, MARVELD2, AFG3L2, GMPPB, CDCA8

Column: NIHMS53739-supplement-6.xlsx-Gene_sets-Unnamed_576
Caption: The list of the specific gene sets analysed and their sources are available in **Supplementary Table 4**
Genes (6): S100A8, STOM, FZD7, AKT3, CRIM1, DSCC1

Column: NIHMS53739-supplement-6.xlsx-Gene_sets-Unnamed_577
Caption: The list of the specific gene sets analysed and their sources are available in **Supplementary Table 4**
Genes (6): CLN8, ERCC1, NDRG1, GTPBP4, RNF207, ADAD1

Column: NIHMS53739-supplement-6.xlsx-Gene_sets-Unnamed_578
Caption: The list of the specific gene sets analysed and their sources are available in **Supplementary Table 4**
Genes (5): LENG1, FAM110B, CRY1, SPRY1, MRPL12

Column: NIHMS53739-supplement-6.xlsx-Gene_sets-Unnamed_579
Caption: The list of the specific gene sets analysed and their sources are available in **Supplementary Table 4**
Genes (5): DENND3, TRA2B, PACRGL, HABP4, SLC1A4

Column: NIHMS53739-supplement-6.xlsx-Gene_sets-Unnamed_580
Caption: The list of the specific gene sets analysed and their sources are available in **Supplementary Table 4**
Genes (6): ZNF264, SDK1, KLHL24, MCTP2, HELLS, RHOD

Column: NIHMS53739-supplement-6.xlsx-Gene_sets-Unnamed_581
Caption: The list of the specific gene sets analysed and their sources are available in **Supplementary Table 4**
Genes (6): ETFRF1, BTC, RAB23, BCL2, ABCC2, HLA-DRB1

Column: NIHMS53739-supplement-6.xlsx-Gene_sets-Unnamed_582
Caption: The list of the specific gene sets analysed and their sources are available in **Supplementary Table 4**
Genes (6): CAVIN2, TCF19, EGR1, EPHA4, TCEA2, FBXO25

Column: NIHMS53739-supplement-6.xlsx-Gene_sets-Unnamed_583
Caption: The list of the specific gene sets analysed and their sources are available in **Supplementary Table 4**
Genes (6): SLC7A11, ZNF496, ALS2CL, EFHD2, GLIS2, RAB12

Column: NIHMS53739-supplement-6.xlsx-Gene_sets-Unnamed_584
Caption: The list of the specific gene sets analysed and their sources are available in **Supplementary Table 4**
Genes (6): TRAF3IP3, DGKA, PHF8, BAK1, SPC24, MAD2L1

Column: NIHMS53739-supplement-6.xlsx-Gene_sets-Unnamed_585
Caption: The list of the specific gene sets analysed and their sources are available in **Supplementary Table 4**
Genes (6): AKAP10, DEF6, STK17B, EMP2, SMAD7, OGFOD2

Column: NIHMS53739-supplement-6.xlsx-Gene_sets-Unnamed_587
Caption: The list of the specific gene sets analysed and their sources are available in **Supplementary Table 4**
Genes (5): LRRC3B, TSLIG3A, MVD, RHOV, MYADM

Column: NIHMS53739-supplement-6.xlsx-Gene_sets-Unnamed_589
Caption: The list of the specific gene sets analysed and their sources are available in **Supplementary Table 4**
Genes (6): AURKA, HBB, ANK3, SLC37A4, ST6GALNAC2, CYFIP2

Column: NIHMS53739-supplement-6.xlsx-Gene_sets-Unnamed_590
Caption: The list of the specific gene sets analysed and their sources are available in **Supplementary Table 4**
Genes (6): MRPS34, IFNGR1, SOHLH2, EMG1, PARVB, SPC25

Column: NIHMS53739-supplement-6.xlsx-Gene_sets-Unnamed_592
Caption: The list of the specific gene sets analysed and their sources are available in **Supplementary Table 4**
Genes (5): MYH10, ITPR1, TENT5A, SAE1, POLD1

Column: NIHMS53739-supplement-6.xlsx-Gene_sets-Unnamed_595
Caption: The list of the specific gene sets analysed and their sources are available in **Supplementary Table 4**
Genes (5): NAB1, COLGALT1, RAPGEF3, APRT, TTC9

Column: NIHMS53739-supplement-6.xlsx-Gene_sets-Unnamed_596
Caption: The list of the specific gene sets analysed and their sources are available in **Supplementary Table 4**
Genes (5): DEPDC7, RPL39L, PCOLCE2, SMC4, RNASEH2A

Column: NIHMS53739-supplement-6.xlsx-Gene_sets-Unnamed_597
Caption: The list of the specific gene sets analysed and their sources are available in **Supplementary Table 4**
Genes (6): USP28, TRMT5, PSG9, SSTR1, TMEM106C, OCLN

Column: NIHMS53739-supplement-6.xlsx-Gene_sets-Unnamed_598
Caption: The list of the specific gene sets analysed and their sources are available in **Supplementary Table 4**
Genes (6): PASK, RILPL1, NACC2, ENTREP1, EMP2, ABLIM1

Column: NIHMS53739-supplement-6.xlsx-Gene_sets-Unnamed_599
Caption: The list of the specific gene sets analysed and their sources are available in **Supplementary Table 4**
Genes (6): IL6ST, CCNA2, HIBADH, SEC24A, CA12, COTL1

Column: NIHMS53739-supplement-6.xlsx-Gene_sets-Unnamed_600
Caption: The list of the specific gene sets analysed and their sources are available in **Supplementary Table 4**
Genes (6): DSC2, ZSCAN1, WDR18, SPAG9, LGMN, CKAP2L

Column: NIHMS53739-supplement-6.xlsx-Gene_sets-Unnamed_601
Caption: The list of the specific gene sets analysed and their sources are available in **Supplementary Table 4**
Genes (5): ACTN1, ZDHHC18, ASPM, CX3CR1, ARHGAP29

Column: NIHMS53739-supplement-6.xlsx-Gene_sets-Unnamed_602
Caption: The list of the specific gene sets analysed and their sources are available in **Supplementary Table 4**
Genes (6): ABAT, ITGA1, PSMD9, UQCC2, TLE3, TUBB3

Column: NIHMS53739-supplement-6.xlsx-Gene_sets-Unnamed_603
Caption: The list of the specific gene sets analysed and their sources are available in **Supplementary Table 4**
Genes (6): ETNPPL, GCNT1, IDH2, IRF6, CDK2, CENPK

Column: NIHMS53739-supplement-6.xlsx-Gene_sets-Unnamed_604
Caption: The list of the specific gene sets analysed and their sources are available in **Supplementary Table 4**
Genes (5): MMEL1, ARHGAP29, NUSAP1, KCNG1, DUOXA1

Column: NIHMS53739-supplement-6.xlsx-Gene_sets-Unnamed_605
Caption: The list of the specific gene sets analysed and their sources are available in **Supplementary Table 4**
Genes (5): PSG1, FZD1, SESTD1, LAT2, NFKBIZ

Column: NIHMS53739-supplement-6.xlsx-Gene_sets-Unnamed_607
Caption: The list of the specific gene sets analysed and their sources are available in **Supplementary Table 4**
Genes (6): CHST3, NR4A2, GPR107, GMDS, MDFIC, NGEF

Column: NIHMS53739-supplement-6.xlsx-Gene_sets-Unnamed_609
Caption: The list of the specific gene sets analysed and their sources are available in **Supplementary Table 4**
Genes (6): AMOTL2, ACACA, LRRIQ3, CLU, ATP1B3, PIN1

Column: NIHMS53739-supplement-6.xlsx-Gene_sets-Unnamed_610
Caption: The list of the specific gene sets analysed and their sources are available in **Supplementary Table 4**
Genes (6): IL31RA, AGL, EXTL3, KRT18, GCAT, CGAS

Column: NIHMS53739-supplement-6.xlsx-Gene_sets-Unnamed_611
Caption: The list of the specific gene sets analysed and their sources are available in **Supplementary Table 4**
Genes (6): RHOBTB3, DOCK7, GRK6, SYTL2, GDPD1, PRIM2

Column: NIHMS53739-supplement-6.xlsx-Gene_sets-Unnamed_612
Caption: The list of the specific gene sets analysed and their sources are available in **Supplementary Table 4**
Genes (5): AKAP6, LY6E, DIS3L2, SLC16A6, PTPRZ1

Column: NIHMS53739-supplement-6.xlsx-Gene_sets-Unnamed_614
Caption: The list of the specific gene sets analysed and their sources are available in **Supplementary Table 4**
Genes (5): ZMYM5, TDRKH, ABCA2, PENK, H4C3

Column: NIHMS53739-supplement-6.xlsx-Gene_sets-Unnamed_615
Caption: The list of the specific gene sets analysed and their sources are available in **Supplementary Table 4**
Genes (6): SLC6A6, CHML, INPP4B, ACTC1, INAVA, FADS1

Column: NIHMS53739-supplement-6.xlsx-Gene_sets-Unnamed_616
Caption: The list of the specific gene sets analysed and their sources are available in **Supplementary Table 4**
Genes (6): MYH10, UGT1A1, TPM2, FRMD4B, FBXO5, NSD1

Column: NIHMS53739-supplement-6.xlsx-Gene_sets-Unnamed_618
Caption: The list of the specific gene sets analysed and their sources are available in **Supplementary Table 4**
Genes (6): ANKRD27, RASSF7, MSRB3, TXNIP, PTPRJ, EMG1

Column: NIHMS53739-supplement-6.xlsx-Gene_sets-Unnamed_619
Caption: The list of the specific gene sets analysed and their sources are available in **Supplementary Table 4**
Genes (6): TRAF7, RAB26, BRCA1, MCTP2, SULF2, RRBP1

Column: NIHMS53739-supplement-6.xlsx-Gene_sets-Unnamed_620
Caption: The list of the specific gene sets analysed and their sources are available in **Supplementary Table 4**
Genes (5): TCEAL3, NIN, CCNL1, RAD54B, ACSL1

Column: NIHMS53739-supplement-6.xlsx-Gene_sets-Unnamed_621
Caption: The list of the specific gene sets analysed and their sources are available in **Supplementary Table 4**
Genes (5): HMGB3, STC1, HOOK2, DCN, PCDHA10

Column: NIHMS53739-supplement-6.xlsx-Gene_sets-Unnamed_623
Caption: The list of the specific gene sets analysed and their sources are available in **Supplementary Table 4**
Genes (5): MCM5, REL, DOCK10, MYADM, IKZF4

Column: NIHMS53739-supplement-6.xlsx-Gene_sets-Unnamed_624
Caption: The list of the specific gene sets analysed and their sources are available in **Supplementary Table 4**
Genes (5): FZD5, SH2D4A, HTRA2, RHOD, ARRDC3

Column: NIHMS53739-supplement-6.xlsx-Gene_sets-Unnamed_625
Caption: The list of the specific gene sets analysed and their sources are available in **Supplementary Table 4**
Genes (5): ATP8B1, LOX, RFC4, NLGN1, ANAPC4

Column: NIHMS53739-supplement-6.xlsx-Gene_sets-Unnamed_626
Caption: The list of the specific gene sets analysed and their sources are available in **Supplementary Table 4**
Genes (5): FANCI, EHD1, CTNNAL1, S100A14, YARS1

Column: NIHMS53739-supplement-6.xlsx-Gene_sets-Unnamed_627
Caption: The list of the specific gene sets analysed and their sources are available in **Supplementary Table 4**
Genes (5): DHRS1, TNS1, RHOBTB1, PCNX4, LRRC8C

Column: NIHMS53739-supplement-6.xlsx-Gene_sets-Unnamed_629
Caption: The list of the specific gene sets analysed and their sources are available in **Supplementary Table 4**
Genes (5): MCF2, UBE2C, ARSD, PISD, CPE

Column: NIHMS53739-supplement-6.xlsx-Gene_sets-Unnamed_630
Caption: The list of the specific gene sets analysed and their sources are available in **Supplementary Table 4**
Genes (5): CPVL, JUND, NUSAP1, CRY1, KIZ

Column: NIHMS53739-supplement-6.xlsx-Gene_sets-Unnamed_631
Caption: The list of the specific gene sets analysed and their sources are available in **Supplementary Table 4**
Genes (5): NHLRC2, LGALS7, YTHDC1, SRSF12, NASP

Column: NIHMS53739-supplement-6.xlsx-Gene_sets-Unnamed_632
Caption: The list of the specific gene sets analysed and their sources are available in **Supplementary Table 4**
Genes (5): UBE2D1, MMP14, CEP78, ARK2N, ZNF436

Column: NIHMS53739-supplement-6.xlsx-Gene_sets-Unnamed_633
Caption: The list of the specific gene sets analysed and their sources are available in **Supplementary Table 4**
Genes (5): ATP6V0D2, MCPH1, NCOA7, B4GALT4, DCAF16

Column: NIHMS53739-supplement-6.xlsx-Gene_sets-Unnamed_636
Caption: The list of the specific gene sets analysed and their sources are available in **Supplementary Table 4**
Genes (5): CCNG2, GPR87, PF4, NSD2, ATG7

Column: NIHMS53739-supplement-6.xlsx-Gene_sets-Unnamed_637
Caption: The list of the specific gene sets analysed and their sources are available in **Supplementary Table 4**
Genes (5): RTN4, TSPAN14, NR2F1, RIN1, TMEM139

Column: NIHMS53739-supplement-6.xlsx-Gene_sets-Unnamed_639
Caption: The list of the specific gene sets analysed and their sources are available in **Supplementary Table 4**
Genes (5): NDFIP2, CITED2, ABCA8, TTC12, NTMT1

Column: NIHMS53739-supplement-6.xlsx-Gene_sets-Unnamed_641
Caption: The list of the specific gene sets analysed and their sources are available in **Supplementary Table 4**
Genes (5): RAB11FIP2, ZCCHC2, TROAP, COL17A1, HSPG2

Column: NIHMS53739-supplement-6.xlsx-Gene_sets-Unnamed_642
Caption: The list of the specific gene sets analysed and their sources are available in **Supplementary Table 4**
Genes (5): DUSP10, MCM4, CSRP1, RNF43, DEPDC1

Column: NIHMS53739-supplement-6.xlsx-Gene_sets-Unnamed_644
Caption: The list of the specific gene sets analysed and their sources are available in **Supplementary Table 4**
Genes (5): SLC37A2, AP4E1, DGKZ, DHTKD1, SPC24

Column: NIHMS53739-supplement-6.xlsx-Gene_sets-Unnamed_646
Caption: The list of the specific gene sets analysed and their sources are available in **Supplementary Table 4**
Genes (5): ACSL4, LIMCH1, SLC44A5, RNF150, USP24

Column: NIHMS53739-supplement-6.xlsx-Gene_sets-Unnamed_647
Caption: The list of the specific gene sets analysed and their sources are available in **Supplementary Table 4**
Genes (5): SNN, TNPO3, CLEC4F, ZEB1, WWC2

Column: NIHMS53739-supplement-6.xlsx-Gene_sets-Unnamed_648
Caption: The list of the specific gene sets analysed and their sources are available in **Supplementary Table 4**
Genes (5): QNG1, CAB39L, MAST4, SUV39H1, TMPRSS2

Column: NIHMS53739-supplement-6.xlsx-Gene_sets-Unnamed_651
Caption: The list of the specific gene sets analysed and their sources are available in **Supplementary Table 4**
Genes (5): TGFBR2, SOX9, ASPH, KCNB1, GNG11

Column: NIHMS53739-supplement-6.xlsx-Gene_sets-Unnamed_652
Caption: The list of the specific gene sets analysed and their sources are available in **Supplementary Table 4**
Genes (5): SAMD1, CAMK2B, C1orf116, PSG3, NR1D2

Column: NIHMS53739-supplement-6.xlsx-Gene_sets-Unnamed_654
Caption: The list of the specific gene sets analysed and their sources are available in **Supplementary Table 4**
Genes (5): NECTIN2, EYA2, DENND4C, TNFAIP1, ATAD2

Column: NIHMS53739-supplement-6.xlsx-Gene_sets-Unnamed_667
Caption: The list of the specific gene sets analysed and their sources are available in **Supplementary Table 4**
Genes (5): H2AX, RND2, NECTIN2, FUS, LAMB1

Column: NIHMS53739-supplement-6.xlsx-Gene_sets-Unnamed_669
Caption: The list of the specific gene sets analysed and their sources are available in **Supplementary Table 4**
Genes (5): CST6, SMCR8, HSPA4L, ADGRG6, CDKN1A

Column: NIHMS53739-supplement-6.xlsx-Gene_sets-Unnamed_670
Caption: The list of the specific gene sets analysed and their sources are available in **Supplementary Table 4**
Genes (5): BET1L, EIF4E3, UROD, PNMA2, TMEM98

Column: NIHMS53739-supplement-6.xlsx-Gene_sets-Unnamed_671
Caption: The list of the specific gene sets analysed and their sources are available in **Supplementary Table 4**
Genes (5): PPBP, NEIL3, ARHGAP8, ZNF292, TAL1

Column: NIHMS53739-supplement-6.xlsx-Gene_sets-Unnamed_672
Caption: The list of the specific gene sets analysed and their sources are available in **Supplementary Table 4**
Genes (5): ABHD5, PLCE1, TRIM42, PHPT1, MARCKS

Column: NIHMS53739-supplement-6.xlsx-Gene_sets-Unnamed_675
Caption: The list of the specific gene sets analysed and their sources are available in **Supplementary Table 4**
Genes (5): PMEPA1, CHI3L2, ANKRD10, PHTF1, SHROOM2

Column: NIHMS53739-supplement-6.xlsx-Gene_sets-Unnamed_676
Caption: The list of the specific gene sets analysed and their sources are available in **Supplementary Table 4**
Genes (5): CCN5, PDPN, FBN1, GKAP1, DSG2

Column: NIHMS53739-supplement-6.xlsx-Gene_sets-Unnamed_678
Caption: The list of the specific gene sets analysed and their sources are available in **Supplementary Table 4**
Genes (5): WFDC2, KRT7, CCNYL1, RAPH1, PDZD2

Column: NIHMS53739-supplement-6.xlsx-Gene_sets-Unnamed_681
Caption: The list of the specific gene sets analysed and their sources are available in **Supplementary Table 4**
Genes (5): MORN4, ARMCX4, RPS3, UBE2D1, PLAC8

Column: NIHMS53739-supplement-6.xlsx-Gene_sets-Unnamed_682
Caption: The list of the specific gene sets analysed and their sources are available in **Supplementary Table 4**
Genes (5): ZNF519, DEFB1, ASB14, SPRY4, ROS1

Column: NIHMS53739-supplement-6.xlsx-Gene_sets-Unnamed_684
Caption: The list of the specific gene sets analysed and their sources are available in **Supplementary Table 4**
Genes (5): GPR161, EVI2A, CDK10, ENAH, ST3GAL3

Column: NIHMS53739-supplement-6.xlsx-Gene_sets-Unnamed_685
Caption: The list of the specific gene sets analysed and their sources are available in **Supplementary Table 4**
Genes (5): ADTRP, SLFN13, LY86, RALGAPA2, AHR

Column: NIHMS53739-supplement-6.xlsx-Gene_sets-Unnamed_687
Caption: The list of the specific gene sets analysed and their sources are available in **Supplementary Table 4**
Genes (5): TAF1B, CTF1, MITF, GMPR, HABP4

Column: NIHMS53739-supplement-6.xlsx-Gene_sets-Unnamed_688
Caption: The list of the specific gene sets analysed and their sources are available in **Supplementary Table 4**
Genes (5): SEC24A, CLN8, ALOX15B, SIRT6, NUDT4

Column: NIHMS53739-supplement-6.xlsx-Gene_sets-Unnamed_689
Caption: The list of the specific gene sets analysed and their sources are available in **Supplementary Table 4**
Genes (5): DHRS3, C1QB, KIF20B, SYNJ2, SLC2A3

Column: NIHMS53739-supplement-6.xlsx-Gene_sets-Unnamed_690
Caption: The list of the specific gene sets analysed and their sources are available in **Supplementary Table 4**
Genes (5): CCL20, HMGCLL1, TANC2, PLXNB1, MTURN

Column: NIHMS53739-supplement-6.xlsx-Gene_sets-Unnamed_693
Caption: The list of the specific gene sets analysed and their sources are available in **Supplementary Table 4**
Genes (5): EGFLAM, HEXB, PRR15L, DLGAP4, PLEK2

Column: NIHMS53739-supplement-6.xlsx-Gene_sets-Unnamed_697
Caption: The list of the specific gene sets analysed and their sources are available in **Supplementary Table 4**
Genes (5): OR7E24, HECW2, RCOR3, IGF2BP2, HCAR3

Column: NIHMS53739-supplement-6.xlsx-Gene_sets-Unnamed_698
Caption: The list of the specific gene sets analysed and their sources are available in **Supplementary Table 4**
Genes (5): RNF182, SHB, TMCC3, EXD2, SLC31A2

Column: NIHMS53739-supplement-6.xlsx-Gene_sets-Unnamed_699
Caption: The list of the specific gene sets analysed and their sources are available in **Supplementary Table 4**
Genes (5): CEMIP2, LRP1, PDXK, USP20, ANK3

Column: NIHMS53739-supplement-6.xlsx-Gene_sets-Unnamed_703
Caption: The list of the specific gene sets analysed and their sources are available in **Supplementary Table 4**
Genes (5): DNAJC21, PAK6, ACTR2, KMT2C, CKS2

Column: NIHMS53739-supplement-6.xlsx-Gene_sets-Unnamed_704
Caption: The list of the specific gene sets analysed and their sources are available in **Supplementary Table 4**
Genes (5): TRAM2, TFEB, SCARA3, RASAL2, SLC22A4

Column: NIHMS53739-supplement-6.xlsx-Gene_sets-Unnamed_705
Caption: The list of the specific gene sets analysed and their sources are available in **Supplementary Table 4**
Genes (5): SMAD5, SLC25A25, AKTIP, FZD2, CRIP1

Column: NIHMS53739-supplement-6.xlsx-Gene_sets-Unnamed_707
Caption: The list of the specific gene sets analysed and their sources are available in **Supplementary Table 4**
Genes (5): DNAAF5, CDKN1C, TMEM106B, PSIP1, GCNT1

Column: NIHMS53739-supplement-6.xlsx-Gene_sets-Unnamed_711
Caption: The list of the specific gene sets analysed and their sources are available in **Supplementary Table 4**
Genes (5): RARG, PDLIM2, PROSER3, RSAD2, FRY

Column: NIHMS53739-supplement-6.xlsx-Gene_sets-Unnamed_712
Caption: The list of the specific gene sets analysed and their sources are available in **Supplementary Table 4**
Genes (5): MMP14, ARSJ, LZTS1, PI4K2A, RAB23

Column: NIHMS53739-supplement-6.xlsx-Gene_sets-Unnamed_713
Caption: The list of the specific gene sets analysed and their sources are available in **Supplementary Table 4**
Genes (5): SPINT2, PAWR, RBM28, ZNF808, LMNB1

Column: NIHMS53739-supplement-6.xlsx-Gene_sets-Unnamed_716
Caption: The list of the specific gene sets analysed and their sources are available in **Supplementary Table 4**
Genes (5): EVA1A, ZFP62, KRT222, NCAPD2, CCND2

Column: NIHMS53739-supplement-6.xlsx-Gene_sets-Unnamed_717
Caption: The list of the specific gene sets analysed and their sources are available in **Supplementary Table 4**
Genes (5): PGP, TMEM33, EHD1, PRDX2, PDK1

Column: NIHMS53739-supplement-6.xlsx-Gene_sets-Unnamed_718
Caption: The list of the specific gene sets analysed and their sources are available in **Supplementary Table 4**
Genes (5): RTN4R, PAK1, NTN4, ZNF395, FAM162A

Column: NIHMS53739-supplement-6.xlsx-Gene_sets-Unnamed_719
Caption: The list of the specific gene sets analysed and their sources are available in **Supplementary Table 4**
Genes (5): BTG1, RAPGEF2, DYRK2, KLF8, DNAJC21

Column: NIHMS53739-supplement-6.xlsx-Gene_sets-Unnamed_720
Caption: The list of the specific gene sets analysed and their sources are available in **Supplementary Table 4**
Genes (5): SFXN2, CYP4F3, KPNA2, SNX15, SLC7A1

Column: NIHMS53739-supplement-6.xlsx-Gene_sets-Unnamed_727
Caption: The list of the specific gene sets analysed and their sources are available in **Supplementary Table 4**
Genes (5): PCF11, TPR, MCM7, TJAP1, ANXA9

Column: NIHMS53739-supplement-6.xlsx-Gene_sets-Unnamed_728
Caption: The list of the specific gene sets analysed and their sources are available in **Supplementary Table 4**
Genes (5): ZNF573, CDCA3, PDE4DIP, MAP1B, NMNAT2

Column: NIHMS53739-supplement-6.xlsx-Gene_sets-Unnamed_729
Caption: The list of the specific gene sets analysed and their sources are available in **Supplementary Table 4**
Genes (5): SFXN5, CDK6, SMARCA4, NUCLEOLIN, GARRE1

Column: NIHMS53739-supplement-6.xlsx-Gene_sets-Unnamed_731
Caption: The list of the specific gene sets analysed and their sources are available in **Supplementary Table 4**
Genes (5): SYT12, CDCA7L, CDH2, MAML3, CSRP1

Column: NIHMS53739-supplement-6.xlsx-Gene_sets-Unnamed_733
Caption: The list of the specific gene sets analysed and their sources are available in **Supplementary Table 4**
Genes (5): COL1A1, CLEC7A, SLC11A2, GAS1, SLC35B4

Column: NIHMS53739-supplement-6.xlsx-Gene_sets-Unnamed_734
Caption: The list of the specific gene sets analysed and their sources are available in **Supplementary Table 4**
Genes (5): SH3TC2, CCDC66, FCGR1A, CYP20A1, WNT5A

Column: NIHMS53739-supplement-6.xlsx-Gene_sets-Unnamed_736
Caption: The list of the specific gene sets analysed and their sources are available in **Supplementary Table 4**
Genes (5): TACC2, CLN8, EGR1, TMEM192, CARMIL2

Column: NIHMS53739-supplement-6.xlsx-Gene_sets-Unnamed_738
Caption: The list of the specific gene sets analysed and their sources are available in **Supplementary Table 4**
Genes (5): NRCAM, MYO1D, NUAK1, TPM4, CLDN1

Column: NIHMS53739-supplement-6.xlsx-Gene_sets-Unnamed_740
Caption: The list of the specific gene sets analysed and their sources are available in **Supplementary Table 4**
Genes (5): SHROOM3, RNF167, CCR6, RCAN3, ZNF711

Column: NIHMS53739-supplement-6.xlsx-Gene_sets-Unnamed_741
Caption: The list of the specific gene sets analysed and their sources are available in **Supplementary Table 4**
Genes (5): FYB1, GAS2L3, GLS, PRKRIP1, MAP2K3

Column: NIHMS53739-supplement-6.xlsx-Gene_sets-Unnamed_742
Caption: The list of the specific gene sets analysed and their sources are available in **Supplementary Table 4**
Genes (5): SLC38A1, SENP7, FRY, ACOT7, FXYD3

Column: NIHMS53739-supplement-6.xlsx-Gene_sets-Unnamed_743
Caption: The list of the specific gene sets analysed and their sources are available in **Supplementary Table 4**
Genes (5): ELAVL1, ELOVL5, RNF2, C1QA, NPC2

Column: NIHMS53739-supplement-6.xlsx-Gene_sets-Unnamed_745
Caption: The list of the specific gene sets analysed and their sources are available in **Supplementary Table 4**
Genes (5): LTBP2, AGPAT3, RMDN2, CTSF, NUDT14

Column: NIHMS53739-supplement-6.xlsx-Gene_sets-Unnamed_747
Caption: The list of the specific gene sets analysed and their sources are available in **Supplementary Table 4**
Genes (5): PGAP1, CYLD, CFAP46, PRKAB1, LOXL1

Column: NIHMS53739-supplement-6.xlsx-Gene_sets-Unnamed_748
Caption: The list of the specific gene sets analysed and their sources are available in **Supplementary Table 4**
Genes (5): DCN, AMIGO2, DHX37, LMNA, LAT2

Column: NIHMS53739-supplement-6.xlsx-Gene_sets-Unnamed_749
Caption: The list of the specific gene sets analysed and their sources are available in **Supplementary Table 4**
Genes (5): PLK2, CDCA7, SETD3, PROCR, YY1AP1

Column: NIHMS53739-supplement-6.xlsx-Gene_sets-Unnamed_750
Caption: The list of the specific gene sets analysed and their sources are available in **Supplementary Table 4**
Genes (5): MAPK13, MYO6, ZNF738, USP18, PRKACB

Column: NIHMS53739-supplement-6.xlsx-Gene_sets-Unnamed_752
Caption: The list of the specific gene sets analysed and their sources are available in **Supplementary Table 4**
Genes (5): SUSD2, NEURL1, ECI2, SOX13, SLC44A5

Column: NIHMS53739-supplement-6.xlsx-Gene_sets-Unnamed_756
Caption: The list of the specific gene sets analysed and their sources are available in **Supplementary Table 4**
Genes (5): COL3A1, RAD51D, ZNF626, MAST2, CFHR2

Column: NIHMS53739-supplement-6.xlsx-Gene_sets-Unnamed_757
Caption: The list of the specific gene sets analysed and their sources are available in **Supplementary Table 4**
Genes (5): RWDD3, BCL3, RTTN, GRK6, GJC1

Column: NIHMS53739-supplement-6.xlsx-Gene_sets-Unnamed_761
Caption: The list of the specific gene sets analysed and their sources are available in **Supplementary Table 4**
Genes (5): VDR, SYT8, GALNT14, LRRC14, H2BC21

Column: NIHMS53739-supplement-6.xlsx-Gene_sets-Unnamed_762
Caption: The list of the specific gene sets analysed and their sources are available in **Supplementary Table 4**
Genes (5): MAVS, CDCA8, SLC15A3, CCND1, TRAM1L1

Column: NIHMS53739-supplement-6.xlsx-Gene_sets-Unnamed_766
Caption: The list of the specific gene sets analysed and their sources are available in **Supplementary Table 4**
Genes (5): MAGED1, TMEM67, ASXL1, HELLS, SPRED1

Column: NIHMS53739-supplement-6.xlsx-Gene_sets-Unnamed_769
Caption: The list of the specific gene sets analysed and their sources are available in **Supplementary Table 4**
Genes (5): CLEC2D, TSPAN3, TRAF7, KLHL13, BTC

Column: NIHMS53739-supplement-6.xlsx-Gene_sets-Unnamed_770
Caption: The list of the specific gene sets analysed and their sources are available in **Supplementary Table 4**
Genes (5): TCF19, PTBP2, LAMA5, PIK3R1, WEE1

Column: NIHMS53739-supplement-6.xlsx-Gene_sets-Unnamed_771
Caption: The list of the specific gene sets analysed and their sources are available in **Supplementary Table 4**
Genes (5): SLC39A8, FSTL3, SLC7A11, IVNS1ABP, SEMA3F

Column: NIHMS53739-supplement-6.xlsx-Gene_sets-Unnamed_775
Caption: The list of the specific gene sets analysed and their sources are available in **Supplementary Table 4**
Genes (5): MVD, ARHGEF4, C1QC, MYO6, SQLE

Column: NIHMS53739-supplement-6.xlsx-Gene_sets-Unnamed_776
Caption: The list of the specific gene sets analysed and their sources are available in **Supplementary Table 4**
Genes (5): PLOD2, WDR4, ZBTB44, CDCA7L, MTFR1L

Column: NIHMS53739-supplement-6.xlsx-Gene_sets-Unnamed_778
Caption: The list of the specific gene sets analysed and their sources are available in **Supplementary Table 4**
Genes (5): WRAP73, PENK, TLCD4, TRIM44, UBE2J2
